Paper: PMC5634327
Source: Rummagene, which extracts columns of genes from supplementary tables. Genes are given as human symbols even where the study used another organism, and not in the table's order.

Column: bsr-37-bsr20170961.nxml--Gene
Caption: Thermocycler. Gene expression data were normalized to GAPDH mRNA levels. Primers are listed in **Table 1**  Primer information for qPCRPERKIRE1GRP78CHOPCaspase-12Caspase-3Bcl-2TRAPRANKGAPDH
Genes (8): BCL2 DDIT3 EIF2AK3 ERN1 GAPDH HSPA5 TNFRSF11A TRAP
